Paper: PMC8405302
Gene lists read by software from the paper's tables and supplementary files (Rummagene). Names were converted to human gene symbols, whatever the organism studied; row order is not kept.

Column: BMRI2021-5533946.nxml--Symbol
Caption: and 112 genes were downregulated. The top 20 differentially expressed genes were listed in **Table 2**  The top 20 differentially expressed genes between gastritis and normal controlFCRL2CD180CCL20ADAMDEC1CD19CXCL1PLA2G7CXCL2LCN2FCRL5NMUPRB2FABP5C6EDAFAM174BDBPMPV17LIGFBP4RASL11B
Genes (20): ADAMDEC1, C6, CCL20, CD180, CD19, CXCL1, CXCL2, DBP, EDA, FABP5, FAM174B, FCRL2, FCRL5, IGFBP4, LCN2, MPV17L, NMU, PLA2G7, PRB2, RASL11B
